Paper: PMC6760264
Source: Rummagene, which extracts columns of genes from supplementary tables. Genes are given as human symbols even where the study used another organism, and not in the table's order.

Column: v1.xml-Table_1-Unnamed_0
Genes (5): AHCY, NNMT, NTMT1, PRMT1, SETD7
